Source: Rummagene, which extracts columns of genes from supplementary tables. Genes are given as human symbols even where the study used another organism, and not in the table's order.

Genes (70): ACAT2 ACSS2 ADA2 ADGRG7 APOD ARSL ATF3 ATG16L1 ATXN1 CEP85L CFAP54 CHL1 CLASP2 CLRN3 CNTROB COG4 CORO7 CTSK CYGB CYP51A1 DHCR24 DHCR7 DLK1 DUS4L EBP ERG28 FANCM FCGR2A FCGR2B FCGR2C FDFT1 FDPS GOLGB1 HEMGN HLA-DMA HMGCS1 HSD17B7 IDI1 INPP4B ITGA6 ITGAM KRT20 LCN2 LIPT1 MSMO1 MVD NASP NEK11 NEU1 NPC2 NSDHL PLEKHG4B PRXL2B RAD54L SC5D SCD SH3D19 SLC29A2 SLC7A8 SMIM9 SPATS2L SPP1 STARD4 TAF4B TERB2 TIMP1 UGT2A2 YEATS2 ZNF474 ZNF891
Column: 41388_2022_2279_MOESM2_ESM.xlsx-CADO-ES_Ctrl_vs_IC50-Gene_Symbol
Caption: First, we analyzed the differentially expressed genes (DEG) after IC50 or IC90 treatment with BIX0**1**  Supplementary Table1

Genes (412): ABHD6 ACAT2 ACBD7 ACSS2 ACYP2 ADGRG7 AEN AK5 AKR1C2 ALAS1 ALDOC AMD1 ANKRD1 ANKRD22 ANKRD36C ANXA1 APOD APOL2 ARHGAP11B ARHGEF39 ARID5B ASPM ATF3 ATF7IP ATP6V0A1 ATP6V0B ATP6V0E1 AURKA BACH1 BEX1 BEX5 BIRC5 BIRC6 BLOC1S2 BLVRB BMP6 BRF2 BTG2 BUB1 CA12 CALCOCO1 CCDC93 CCL20 CCL5 CCN2 CCNA2 CCNB1 CCNB2 CD1C CD55 CD59 CDC20 CDCA2 CDCA3 CDH19 CDH4 CDKN1A CENPE CENPW CEP170B CEP85L CHMP7 CHST9 CLBA1 CLDN1 CNTN1 CPA4 CPE CREB5 CRIM1 CSF1 CSN3 CTNS CTSD CXCL1 CXCL10 CXCL11 CXCL8 CYB5R1 CYP51A1 CYSTM1 DACH1 DDIT3 DENND2C DEPDC1 DEPDC1B DHCR24 DHCR7 DHRS2 DIPK1C DLGAP1 DLGAP5 DNAJB2 DRAM1 DUSP16 DUSP3 DUSP8 EBP EGR1 EIF1B EIF2AK2 EIF4G2 ERG28 ERRFI1 ESM1 FABP4 FBXL12 FBXO32 FCGR2A FCGR2B FCGR2C FDFT1 FDPS FDXR FJX1 FKBP7 FMO1 FOSL1 FTL GABARAPL1 GADD45A GALNS GATM GDF15 GEM GFUS GJA1 GNPDA1 GPR107 GPRC5A GREM1 GRIA1 H1-2 H1-3 H1-5 H2AC15 H2AC17 H2AC4 H2BC11 H2BC3 H3C10 H3C11 H3C4 H4C13 H4C14 H4C15 H4C3 HELZ2 HERC5 HIVEP1 HLA-B HLTF HMCN1 HMGCR HMGCS1 HMMR HOXD4 HSBP1L1 HSD17B7 IDI1 IER3 IFI16 IFI6 IFIT1 IFIT2 IFIT3 IFITM1 IFITM2 IFITM3 IL18 IL2RG INSIG1 IRF1 IRF9 ISG15 JUN JUNB JUND KCNH8 KCTD13 KCTD19 KDM5B KIF11 KIF14 KIF15 KIF18A KIF20A KIF23 KLF5 KLRC2 KNL1 KRT18 KRT20 KRTAP4-11 KRTAP4-7 KRTAP4-8 KRTAP4-9 LAMP2 LDLR LINS1 LMO3 LRP8 LRRC1 LRRN1 LSS LXN LY96 LYST MAP2K6 MARCHF1 MARCHF8 MB21D2 MBD3L2 MBD3L3 MBD3L4 MBD3L5 MDM2 MED10 MEF2C MERTK MFAP4 MFGE8 MFSD11 MICAL3 MSH6 MSMO1 MX1 MXD4 MYO18B NAPA NCAPD2 NCAPG NCAPG2 NCLN NDC80 NDNF NEK11 NEK2 NEU1 NEXMIF NPC1 NPC2 NPTXR NQO1 NSDHL NT5E NUP188 NXT2 OAS1 OASL OLFML2B OPN3 OPTN OR8D1 OSBP2 OSGIN1 P3H2 PABPC5 PANK2 PARPBP PBX3 PCNX2 PCTP PCYT1A PHGDH PI4K2A PLA2G3 PLA2G4D PLCG2 PLCXD1 PLEKHG4B PLOD2 PLSCR1 POLE POP7 PPP1R15A PPP2R5B PRC1 PREX2 PRIM2 PRKAR1A PROCR PRR11 PSRC1 PTEN PTGS2 PTPRM PTTG1 PXDC1 RAD21 RAP1GAP2 RARG RELB RFPL4A RFPL4AL1 RGS18 RGS2 RHBDD2 RHOB RIGI RNASEH2C RNASEK RPP40 RRAGC RRH RSAD2 RTKN2 RUFY3 RUMY1 RUMY3 RUMY4 RUSC2 RXFP2 S100A6 SACK1D SAMD13 SAMD9 SAT2 SC5D SCD SCNN1G SEMA5A SGO2 SH2D3C SHCBP1 SHLD1 SIGLEC15 SIL1 SKP2 SLC10A7 SLC14A1 SLC25A35 SLC29A2 SLC2A3 SLC33A2 SLC35F2 SLC38A6 SLC66A1 SLC7A11 SLC7A3 SMAGP SMCR8 SMPD1 SNAI2 SNX16 SOX5 SP110 SPAG5 SPDL1 SPMIP3 SPP1 SQLE SRXN1 STARD4 STAT1 STAT3 STK17A STOM STX3 SYT11 SYT14 TAPBP TAT TCIM TCTA TDRD15 TDRD7 TFAP2C TGM3 TIMP1 TM4SF1 TMEM100 TMEM116 TMEM225B TMEM237 TMEM97 TNFAIP3 TNFRSF10B TNFRSF11A TNFRSF12A TP53INP1 TPTE TRIM25 TRIM59 TRIOBP TRIP12 TTK TTLL11 TUBA4A UBE2QL1 ULBP2 ULBP3 UNC5B UPP1 USP18 UTS2 WBP2 YEATS2 YPEL3 YPEL5 ZBED11 ZBED8 ZC3H12C ZC3HAV1 ZFAND2A ZFP14 ZFP36 ZMAT3 ZNF200 ZNF703 ZNF875 ZNF98
Column: 41388_2022_2279_MOESM2_ESM.xlsx-CADO-ES_Ctrl_vs_IC90-Gene_Symbol
Caption: First, we analyzed the differentially expressed genes (DEG) after IC50 or IC90 treatment with BIX0**1**  Supplementary Table1

Genes (44): ADAM23 BEND4 CAMKMT CARD8 CENATAC CPB2 CYP26A1 DEFB105A DHCR7 DLX4 FABP3 FDFT1 FDPS GRK2 KIAA0825 LIMD1 LNPEP LRRCC1 MEF2C MGP NAGK NEU1 NPIPB4 NR1D2 PCSK2 PLPPR2 PTPRO RAD9A RBPMS2 RFX8 RPS6KA1 SAMD12 SETD7 SLC38A2 SLC39A14 SOCS2 THSD4 TM7SF2 TMC8 TMEM214 TTC28 UBR3 ZBTB38 ZNF678
Column: 41388_2022_2279_MOESM2_ESM.xlsx-RM82_Ctrl_vs_IC50-Gene_Symbol
Caption: First, we analyzed the differentially expressed genes (DEG) after IC50 or IC90 treatment with BIX0**1**  Supplementary Table1

Genes (60): ACAT2 B9D1 BBX BRDT C1QTNF3 CACNA1B CENPB CYP26A1 CYP51A1 DEFB103A DHCR24 DHCR7 EFNB3 EGR1 ERG28 FABP3 FDFT1 FDPS GLS2 HMGCR HMGCS1 IL2RG INSIG1 ITGB1BP1 ITGB8 KIAA0825 KNDC1 KRTAP5-8 LPAR1 LSS LYPD8 MEF2C MICAL3 MSMO1 NEU1 NPC2 NPIPB4 NR1D2 NSDHL OASL OR2T12 OR4C3 PDGFRA PLGLB1 PNLDC1 RRAGC SCD SERPINA9 SLC38A9 SQLE SRGN TDRKH TF TM4SF18 TM7SF2 TMEM167A TRDN TRIM37 TTC28 USP44
Column: 41388_2022_2279_MOESM2_ESM.xlsx-RM82_Ctrl_vs_IC90-Gene_Symbol
Caption: First, we analyzed the differentially expressed genes (DEG) after IC50 or IC90 treatment with BIX0**1**  Supplementary Table1

Genes (10): ATG5 ATG7 CD44 DHCR7 EPHA2 FDFT1 FDPS GAPDH NEU1 TPP1
Column: 41388_2022_2279_MOESM1_ESM.docx-2-Genes
Caption: with high levels of EHMT2 expression, in two independent series (Savola and Dirksen) (Fig. **1A**)  Supplemental Material

Paper: PMC9054661
